Paper: PMC11605342
Source: Rummagene, which extracts columns of genes from supplementary tables. Genes are given as human symbols even where the study used another organism, and not in the table's order.

Column: main.nxml-Table_1-Gene_Name
Genes (25): TXNIP, TNFAIP3, PDK4, FTH1, PTGS2, VEGFA, IL1B, GABARAPL1, EGR1, JUN, DUSP1, IDO1, MDM4, STK11, TFAP2A, PEX6, PANX2, IL6, DDIT3, ATF3, NNMT, SCD, SLC40A1, TGFBR1, ZFP36
